Paper: PMC8859466 (part 2 of 2)
Gene lists read by software from the paper's tables and supplementary files (Rummagene). Names were converted to human gene symbols, whatever the organism studied; row order is not kept.

Column: Table_3.xlsx-Down_list-Gene_name
Caption: including 16 biological processes, 8 cellular components and 8 molecular functions (Figure 2 and **Supplementary Table S3**)  GO classification analysis  Click here for additional data file
Genes (256): ABCF1, ACACA, ACLY, ACSBG1, ACYP1, ADAD1, ADGRG1, AFDN, AGFG1, AIMP1, AKAP1, AKAP13, AMIGO2, ANXA1, ANXA2, ANXA4, APBA1, APLP2, ARAP1, ARFGAP1, ARFGAP2, ARFGAP3, ARG2, ARHGEF7, ARPC1B, ATF7, ATP1A1, ATP1B3, ATP2B1, BAIAP2L1, BET1L, BMP15, BSG, C3, CALD1, CAPRIN2, CCDC124, CD276, CD2BP2, CD59, CD5L, CDH15, CERS4, CERS5, CHL1, CIP2A, CLTB, CNBP, CNN2, CNOT10, CNOT11, CORO1C, CPD, CPEB1, CPEB3, CSDE1, CSK, CYSTM1, DAAM1, DAZAP1, DCAF8, DDX4, DHX36, DKC1, DLG2, DNAJA4, DNM3, EDC3, EDF1, EFHD2, EHBP1, EHD4, EIF2S3, EIF3H, EIF4E2, EIF4ENIF1, ELAVL2, ELMO2, ELOB, ESRP1, ESYT3, FARSB, FKBP8, FLNA, FMR1, FSCN1, FSD1, FSTL3, GDF9, GEMIN6, GGA2, GGT6, GLG1, GNA13, GOLGA2, GOLGA3, GRSF1, GTSF1, H1-3, H1-4, HDLBP, HNRNPA2B1, HNRNPD, HNRNPL, HNRNPM, HNRNPUL2, HSPB1, IGFBP7, IST1, ITGB1, ITGB3, ITGB4, JAM2, JPT1, KIT, KLHL11, LARP7, LCP1, LGALS8, LMO7, LSG1, MAEL, MAP1S, MAPKAPK5, MAPT, MARCKS, MARCKSL1, MARF1, MARK1, MARK2, MARK3, MED7, MPZL1, MRPL37, MRPL58, MTMR2, MTMR6, MVD, MYLK, MYO1B, MYO1E, MYO5B, NCAM1, NCKIPSD, NDUFA2, NDUFA7, NDUFB5, NDUFV1, NISCH, NRBP1, NTPCR, NUCLEOLIN, NUDCD3, PAH, PAIP1, PALLD, PARD3, PARD3B, PDLIM2, PDS5A, PELP1, PEX1, PHEX, PIH1D1, PLEKHG1, PLIN2, PLS3, PLXNB2, PNLDC1, POLM, PPP1R12A, PPP3R1, PRRC2A, PSPC1, PTBP2, PTK2, RAB11A, RAB8A, RABAC1, RAI14, RALGAPA1, RAP2A, RARRES1, RBMX, RBPMS2, RGN, RNASEK, RNF213, RPL11, RPS15A, RPS6KA3, RRAGC, RRBP1, S100A13, SDHAF2, SEC23B, SEC24D, SERBP1, SET, SFPQ, SLC16A1, SLC16A3, SLC39A10, SMAP1, SNF8, SORT1, SPATS2, SPP2, SRI, SRRM2, STK26, STK31, STX8, STXBP3, SUB1, SYNRG, SYT5, SYTL3, TAF7, TCOF1, TCP11, TDRD1, TDRD10, TDRKH, TGM2, TJP1, TMEM245, TOMM70, TP63, TPM4, TRIOBP, TTC4, TTF2, TUBB, UBA52, UBAP1, UBAP2, UBAP2L, USP16, VIM, VLDLR, VPS29, VPS8, WASL, WIPF2, WNK3, XRCC1, YBX2, YBX3, YTHDF1, YTHDF2, ZAR1, ZFHX3, ZGLP1, ZNF182, ZNF19

Column: Table_7.xlsx-Annotation-MyList
Caption: “mRNA processing,” “cell division,” “organelle localization,” “actin filament-based process” and others (Figure 6 and **Supplementary Table S7**)  Cluster analysis of enriched GO terms  Click here for additional data file
Genes (736): AAMP, AASDHPPT, ABCB1, ABCF1, ACACA, ACCSL, ACLY, ACSBG1, ACTL6A, ACTR2, ACYP1, ADAD1, ADD3, ADGRG1, ADIRF, ADRM1, AFDN, AFG2A, AGFG1, AHSA1, AIMP1, AKAP1, AKAP13, AKIRIN2, ALDH18A1, ALG13, AMIGO2, ANKLE2, ANLN, ANXA1, ANXA2, ANXA4, APBA1, APLP2, APOA1, APOC3, AQR, ARAP1, ARF4, ARFGAP1, ARFGAP2, ARFGAP3, ARG2, ARHGAP11A, ARHGEF7, ARIH1, ARL6IP1, ARPC1B, ARPIN, ART3, ASAH2, ASAP1, ASPM, ATF7, ATG5, ATL2, ATP1A1, ATP1B3, ATP2B1, AURKC, BAIAP2, BAIAP2L1, BANF1, BANP, BAZ1A, BCL2L10, BET1L, BMP15, BOD1, BRCA2, BRD7, BSG, BTBD10, BTF3, BUB1, BUB1B, BUB3, BYSL, C12orf57, C1orf35, C3, C4A, C6, C7, C8G, C9, CALD1, CAMK1, CAPRIN2, CARD19, CASC3, CASP6, CASTOR1, CBFB, CBLL1, CBX3, CCDC124, CCDC88A, CCDC88C, CCNB1, CCZ1, CD276, CD2BP2, CD59, CD5L, CD99, CDC123, CDC27, CDC40, CDC7, CDH15, CDK11B, CDK9, CDKN2AIP, CENPE, CEP164, CEP170, CEP44, CERS4, CERS5, CETN2, CFH, CHEK1, CHERP, CHL1, CHMP2B, CIP2A, CKAP2, CLIP1, CLPX, CLTB, CLYBL, CMAS, CMTR1, CNBP, CNN2, CNOT10, CNOT11, COMMD6, COPG2, CORO1C, CPD, CPEB1, CPEB3, CRKL, CRYGB, CSDE1, CSK, CTBP2, CTBS, CTNNB1, CTNNBL1, CTNND1, CTTN, CYB5B, CYSTM1, DAAM1, DAB2IP, DAZAP1, DBT, DCAF7, DCAF8, DCTPP1, DCUN1D5, DDX17, DDX21, DDX4, DDX43, DGCR6L, DHX30, DHX36, DKC1, DLG2, DLG5, DNAJA4, DNAJB4, DNAJB6, DNM3, DNMT1, DOCK7, DONSON, DOP1A, DPY30, DR1, DRAP1, DYNC2LI1, EDC3, EDF1, EDRF1, EEF1E1, EFHD2, EHBP1, EHD4, EIF2S3, EIF3H, EIF4B, EIF4E2, EIF4ENIF1, EIF4H, ELAVL2, ELMO2, ELOB, ENY2, EPSTI1, ERH, ESPL1, ESRP1, ESS2, ESYT3, F11R, FAM107B, FAM13A, FAM151B, FAM241B, FAM91A1, FARSB, FBXL20, FDFT1, FEN1, FGA, FGG, FHIP1B, FKBP8, FLNA, FMNL2, FMR1, FSCN1, FSD1, FSTL3, FUBP1, FYB2, FYN, GAR1, GCA, GDF9, GEMIN6, GEMIN8, GET4, GFPT2, GGA2, GGT6, GLA, GLG1, GLS2, GMNN, GNA13, GNG2, GOLGA2, GOLGA3, GOLGA5, GOLM1, GOLPH3, GOT1, GRSF1, GSTA1, GTF2B, GTSF1, H1-3, H1-4, H1-8, H2BC26, H3-3A, HABP4, HDLBP, HELLS, HENMT1, HERC4, HIF1AN, HMGA1, HMGB1, HMGB2, HMMR, HNRNPA1, HNRNPA2B1, HNRNPC, HNRNPD, HNRNPF, HNRNPL, HNRNPM, HNRNPR, HNRNPU, HNRNPUL2, HP, HPF1, HPX, HSPB1, HVCN1, HYPK, ICE1, IGFBP7, IMPA1, INHBA, INSRR, INTS3, IPO8, IQCB1, IRAG2, ISOC1, IST1, ITGB1, ITGB3, ITGB4, ITGB5, ITPRID2, JAM2, JPH3, JPT1, KANK1, KDM3A, KHDRBS2, KIAA1217, KIF11, KIF14, KIF15, KIF18A, KIF20A, KIF20B, KIF23, KIF2C, KIF4A, KIFC1, KIT, KLHL11, KMT2C, KNSTRN, KPNA2, KPNA7, KRT18, LAD1, LAMB1, LARP7, LCP1, LDAF1, LEPROT, LGALS8, LIN28A, LLGL1, LMF1, LMNB1, LMO7, LOC102724594, LONP2, LPIN2, LRRC40, LRRC42, LSG1, LSM14B, LSR, LTV1, LYRM7, LZIC, MACROH2A2, MAD2L1, MAEL, MAP1S, MAP2K1, MAP2K7, MAPK14, MAPKAPK5, MAPRE1, MAPT, MARCKS, MARCKSL1, MARF1, MARK1, MARK2, MARK3, MASTL, MCM2, MCM6, MCMBP, MDK, MED6, MED7, MELK, METTL14, METTL3, METTL6, MIA2, MICU2, MIS18A, MKLN1, MKNK1, MORC3, MOS, MPRIP, MPZL1, MRPL37, MRPL58, MRPS28, MSH2, MSMO1, MTA3, MTMR2, MTMR6, MTRES1, MTREX, MTSS1, MTUS1, MVD, MYLK, MYO1B, MYO1E, MYO5B, NANS, NAPRT, NARF, NBEAL2, NCAM1, NCKIPSD, NCOA2, NCOA3, NDC80, NDE1, NDEL1, NDRG3, NDUFA2, NDUFA7, NDUFB5, NDUFV1, NEIL3, NELFA, NGLY1, NISCH, NPM1, NPM3, NRBP1, NTPCR, NUCLEOLIN, NUDCD3, NUDT15, NUF2, NUFIP2, NUMA1, NUP107, NUP133, NUP153, NUP160, NUP214, NUP35, NUP37, NUP42, NUP85, NUSAP1, OOSP2, ORC1, ORMDL1, OSBPL9, OXR1, PABPN1L, PACSIN2, PAH, PAIP1, PALLD, PARD3, PARD3B, PARL, PARP1, PBK, PCNA, PCNP, PDLIM2, PDS5A, PELP1, PEX1, PHEX, PIH1D1, PITRM1, PLA2G4A, PLAA, PLEKHA7, PLEKHG1, PLIN2, PLK1, PLRG1, PLS3, PLXNB2, PNLDC1, PNP, POC5, POLM, POLR2A, POLR2C, POLR2J, PPIH, PPIP5K2, PPP1R12A, PPP2CB, PPP2R1B, PPP3R1, PPP4R3A, PRC1, PRCP, PRKAR1A, PRKAR2B, PRKCH, PROSER1, PRPF3, PRPSAP2, PRRC2A, PRRG1, PSMD4, PSMD5, PSMD9, PSPC1, PTBP2, PTK2, PTTG1, QKI, RAB11A, RAB21, RAB25, RAB8A, RABAC1, RADIL, RAE1, RAI14, RALA, RALGAPA1, RANBP2, RAP2A, RARRES1, RARS2, RBBP4, RBBP5, RBBP7, RBM17, RBM4B, RBMX, RBPMS2, RCBTB2, RCC2, RCN2, RCOR1, RFC4, RFK, RGN, RGS16, RHPN2, RIDA, RMC1, RNASEK, RNF113A, RNF213, RPL11, RPS15A, RPS6KA3, RPS6KA4, RRAGC, RRBP1, S100A13, SACM1L, SAP30, SASS6, SBDS, SCAF8, SCLT1, SDHAF2, SEC23B, SEC24D, SELENOH, SEMA4C, SERBP1, SESTD1, SET, SF3A3, SFPQ, SGF29, SH2B1, SH3BGRL, SH3PXD2A, SHCBP1, SIN3A, SKA1, SLBP, SLC16A1, SLC16A3, SLC1A5, SLC25A13, SLC39A10, SMAP1, SMARCA5, SMC1B, SMCHD1, SMCO4, SMN1, SMU1, SNF8, SNRNP40, SNRPC, SNRPF, SNX2, SORT1, SPART, SPAST, SPATS2, SPECC1L, SPP2, SPTLC1, SRI, SRRM2, SRSF4, SSB, STAC, STAT3, STAU1, STK26, STK31, STK35, STK38, STX10, STX12, STX3, STX6, STX7, STX8, STXBP3, STXBP5L, SUB1, SUMO2, SUN1, SUPT5H, SWT1, SYNCRIP, SYNRG, SYT5, SYTL3, SYTL4, TACC3, TADA3, TAF5, TAF7, TARDBP, TARS1, TBC1D15, TBCC, TCERG1, TCOF1, TCP11, TDRD1, TDRD10, TDRD6, TDRKH, TERF2IP, TESC, TEX15, TEX264, TGM2, THOC3, TIAL1, TIPIN, TJP1, TM2D3, TMED4, TMEM109, TMEM128, TMEM177, TMEM245, TMEM33, TMEM50B, TNPO1, TOMM70, TOR1AIP1, TP63, TPM1, TPM3, TPM4, TPX2, TRAFD1, TRAPPC3, TREM2, TRIM77, TRIOBP, TRMT5, TTC4, TTC5, TTF2, TUBAL3, TUBB, TXNDC9, TYMS, TYW1, U2AF2, UBA52, UBAC2, UBAP1, UBAP2, UBAP2L, UBE2B, UBE2C, UBE2H, UBE2I, UBE2S, UBE2W, UBXN4, UHRF2, USP16, USP25, VAMP7, VCAN, VIM, VLDLR, VPS29, VPS8, VRK1, VWA7, WASL, WBP11, WDHD1, WDR19, WDR45B, WEE2, WIPF2, WNK3, WTAP, XAB2, XPC, XPO4, XRCC1, YAP1, YBX2, YBX3, YTHDF1, YTHDF2, ZAR1, ZAR1L, ZCCHC8, ZDHHC13, ZFAND2A, ZFAND5, ZFHX3, ZGLP1, ZNF182, ZNF19, ZSWIM3, ZWINT

Column: Table_7.xlsx-Annotation-Gene_Symbol
Genes (740): AAMP, AASDHPPT, ABCB1, ABCF1, ACACA, ACCSL, ACLY, ACSBG1, ACTL6A, ACTR2, ACYP1, ADAD1, ADD3, ADGRG1, ADIRF, ADRM1, AFDN, AFG2A, AGFG1, AHSA1, AIMP1, AKAP1, AKAP13, AKIRIN2, ALDH18A1, ALG13, AMIGO2, ANKLE2, ANLN, ANXA1, ANXA2, ANXA4, APBA1, APLP2, APOA1, APOC3, AQR, ARAP1, ARF4, ARFGAP1, ARFGAP2, ARFGAP3, ARG2, ARHGAP11A, ARHGEF7, ARIH1, ARL6IP1, ARPC1B, ARPIN, ART3, ASAH2, ASAP1, ASPM, ATF7, ATG5, ATL2, ATP1A1, ATP1B3, ATP2B1, AURKC, BAIAP2, BAIAP2L1, BANF1, BANP, BAZ1A, BCL2L10, BET1L, BMP15, BOD1, BRCA2, BRD7, BSG, BTBD10, BTF3, BUB1, BUB1B, BUB3, BYSL, C12orf57, C1orf35, C3, C4A, C6, C7, C8G, C9, CALD1, CAMK1, CAPRIN2, CARD19, CASC3, CASP6, CASTOR1, CBFB, CBLL1, CBX3, CCDC124, CCDC88A, CCDC88C, CCNB1, CCZ1, CD276, CD2BP2, CD59, CD5L, CD99, CDC123, CDC27, CDC40, CDC7, CDH15, CDK11B, CDK9, CDKN2AIP, CENPE, CEP164, CEP170, CEP44, CERS4, CERS5, CETN2, CFH, CHEK1, CHERP, CHL1, CHMP2B, CIP2A, CKAP2, CLIP1, CLPX, CLTB, CLYBL, CMAS, CMTR1, CNBP, CNN2, CNOT10, CNOT11, COMMD6, COPG2, CORO1C, CPD, CPEB1, CPEB3, CRKL, CRYGB, CSDE1, CSK, CTBP2, CTBS, CTNNB1, CTNNBL1, CTNND1, CTTN, CYB5B, CYSTM1, DAAM1, DAB2IP, DAZAP1, DBT, DCAF7, DCAF8, DCTPP1, DCUN1D5, DDX17, DDX21, DDX4, DDX43, DGCR6L, DHX30, DHX36, DKC1, DLG2, DLG5, DNAJA4, DNAJB4, DNAJB6, DNM3, DNMT1, DOCK7, DONSON, DOP1A, DPY30, DR1, DRAP1, DYNC2LI1, EDC3, EDF1, EDRF1, EEF1E1, EFHD2, EHBP1, EHD4, EIF2S3, EIF3H, EIF4B, EIF4E2, EIF4ENIF1, EIF4H, ELAVL2, ELMO2, ELOB, ENY2, EPSTI1, ERH, ESPL1, ESRP1, ESS2, ESYT3, F11R, FAM107B, FAM13A, FAM151B, FAM241B, FAM91A1, FARSB, FBXL20, FDFT1, FEN1, FGA, FGG, FHIP1B, FKBP8, FLNA, FMNL2, FMR1, FSCN1, FSD1, FSTL3, FUBP1, FYB2, FYN, GAR1, GCA, GDF9, GEMIN6, GEMIN8, GET4, GFPT2, GGA2, GGT6, GLA, GLG1, GLS2, GMNN, GNA13, GNG2, GOLGA2, GOLGA3, GOLGA5, GOLM1, GOLPH3, GOT1, GRSF1, GSTA1, GTF2B, GTSF1, GTSF1L, H1-3, H1-4, H1-8, H2BC26, H3-3A, HABP4, HDLBP, HELLS, HENMT1, HERC4, HIF1AN, HMGA1, HMGB1, HMGB2, HMMR, HNRNPA1, HNRNPA2B1, HNRNPC, HNRNPD, HNRNPF, HNRNPL, HNRNPM, HNRNPR, HNRNPU, HNRNPUL2, HP, HPF1, HPX, HSPB1, HVCN1, HYPK, ICE1, IGFBP7, IMPA1, INHBA, INSRR, INTS3, IPO8, IQCB1, IRAG2, ISOC1, IST1, ITGB1, ITGB3, ITGB4, ITGB5, ITPRID2, JAM2, JPH3, JPT1, KANK1, KDM3A, KHDRBS2, KIAA1217, KIF11, KIF14, KIF15, KIF18A, KIF20A, KIF20B, KIF23, KIF2C, KIF4A, KIFC1, KIT, KLHL11, KMT2C, KNSTRN, KPNA2, KPNA7, KRT18, LAD1, LAMB1, LARP7, LCP1, LDAF1, LEPROT, LGALS8, LIN28A, LLGL1, LMF1, LMNB1, LMO7, LOC102724594, LONP2, LPIN2, LRRC40, LRRC42, LSG1, LSM14B, LSR, LTV1, LYRM7, LZIC, MACROH2A2, MAD2L1, MAEL, MAP1S, MAP2K1, MAP2K7, MAPK14, MAPKAPK5, MAPRE1, MAPT, MARCKS, MARCKSL1, MARF1, MARK1, MARK2, MARK3, MASTL, MCM2, MCM6, MCMBP, MDK, MED6, MED7, MELK, METTL14, METTL3, METTL6, MIA2, MICU2, MIS18A, MKLN1, MKNK1, MORC3, MOS, MPRIP, MPZL1, MRPL37, MRPL58, MRPS28, MSH2, MSMO1, MTA3, MTMR2, MTMR6, MTRES1, MTREX, MTSS1, MTUS1, MVD, MYLK, MYO1B, MYO1E, MYO5B, NANS, NAPRT, NARF, NBEAL2, NCAM1, NCKIPSD, NCOA2, NCOA3, NDC80, NDE1, NDEL1, NDRG3, NDUFA2, NDUFA7, NDUFB5, NDUFV1, NECTIN2, NEIL3, NELFA, NGLY1, NISCH, NPM1, NPM3, NRBP1, NTPCR, NUCLEOLIN, NUDCD3, NUDT15, NUF2, NUFIP2, NUMA1, NUP107, NUP133, NUP153, NUP160, NUP214, NUP35, NUP37, NUP42, NUP85, NUSAP1, OOSP2, ORC1, ORMDL1, OSBPL9, OXR1, PABPN1L, PACSIN2, PAH, PAIP1, PALLD, PARD3, PARD3B, PARL, PARP1, PBK, PCNA, PCNP, PDLIM2, PDS5A, PELP1, PEX1, PHEX, PIH1D1, PITRM1, PLA2G4A, PLAA, PLEKHA7, PLEKHG1, PLIN2, PLK1, PLRG1, PLS3, PLXNB2, PNLDC1, PNP, POC5, POLM, POLR2A, POLR2C, POLR2J, PPIH, PPIP5K2, PPP1R12A, PPP2CB, PPP2R1B, PPP3R1, PPP4R3A, PRC1, PRCP, PRKAR1A, PRKAR2B, PRKCH, PROSER1, PRPF3, PRPSAP2, PRRC2A, PRRG1, PSMD4, PSMD5, PSMD9, PSPC1, PTBP2, PTK2, PTTG1, QKI, RAB11A, RAB21, RAB25, RAB8A, RABAC1, RADIL, RAE1, RAI14, RALA, RALGAPA1, RANBP2, RAP2A, RARRES1, RARS2, RBBP4, RBBP5, RBBP7, RBM17, RBM4B, RBMX, RBPMS2, RCBTB2, RCC2, RCN2, RCOR1, RFC4, RFK, RGN, RGS16, RHPN2, RIDA, RMC1, RNASEK, RNF113A, RNF213, RPL11, RPS15A, RPS6KA3, RPS6KA4, RRAGC, RRBP1, S100A13, SACM1L, SAP30, SASS6, SBDS, SCAF8, SCLT1, SDHAF2, SEC23B, SEC24D, SELENOH, SEMA4C, SERBP1, SERPINA6, SESTD1, SET, SF3A3, SFPQ, SGF29, SH2B1, SH3BGRL, SH3PXD2A, SHCBP1, SIN3A, SKA1, SLBP, SLC16A1, SLC16A3, SLC1A5, SLC25A13, SLC39A10, SMAP1, SMARCA5, SMC1B, SMCHD1, SMCO4, SMN1, SMU1, SNF8, SNRNP40, SNRPC, SNRPF, SNX2, SOCS1, SORT1, SPART, SPAST, SPATS2, SPECC1L, SPP2, SPTLC1, SRI, SRRM2, SRSF4, SSB, STAC, STAT3, STAU1, STK26, STK31, STK35, STK38, STX10, STX12, STX3, STX6, STX7, STX8, STXBP3, STXBP5L, SUB1, SUMO2, SUN1, SUPT5H, SWT1, SYNCRIP, SYNRG, SYT5, SYTL3, SYTL4, TACC3, TADA3, TAF5, TAF7, TARDBP, TARS1, TBC1D15, TBCC, TCERG1, TCOF1, TCP11, TDRD1, TDRD10, TDRD6, TDRKH, TERF2IP, TESC, TEX15, TEX264, TGM2, THOC3, TIAL1, TIPIN, TJP1, TM2D3, TMED4, TMEM109, TMEM128, TMEM177, TMEM245, TMEM33, TMEM50B, TNPO1, TOMM70, TOR1AIP1, TP63, TPM1, TPM3, TPM4, TPX2, TRAFD1, TRAPPC3, TREM2, TRIM77, TRIOBP, TRMT5, TTC4, TTC5, TTF2, TUBAL3, TUBB, TXNDC9, TYMS, TYW1, U2AF2, UBA52, UBAC2, UBAP1, UBAP2, UBAP2L, UBE2B, UBE2C, UBE2H, UBE2I, UBE2S, UBE2W, UBXN4, UHRF2, USP16, USP25, VAMP7, VCAN, VIM, VLDLR, VPS29, VPS8, VRK1, VWA7, WASL, WBP11, WDHD1, WDR19, WDR45B, WEE2, WIPF2, WNK3, WTAP, XAB2, XPC, XPO4, XRCC1, YAP1, YBX2, YBX3, YTHDF1, YTHDF2, ZAR1, ZAR1L, ZCCHC8, ZDHHC13, ZFAND2A, ZFAND5, ZFHX3, ZGLP1, ZNF182, ZNF19, ZSWIM3, ZWINT

Column: Table_5.xlsx-Up_GO2Protein-Gene_name
Caption: all, the detailed information of GO functional enrichment is shown in Figure 4 and **Supplementary Table S5**  GO enrichment analysis  Click here for additional data file
Genes (272): AAMP, AASDHPPT, ACCSL, ACTL6A, ACTR2, AHSA1, AKIRIN2, ALDH18A1, APOA1, APOC3, AQR, ARF4, ARL6IP1, ART3, AURKC, BAIAP2, BANF1, BCL2L10, BRCA2, BRD7, BTBD10, BUB1, BUB1B, BYSL, C4A, C6, C7, C8G, C9, CAMK1, CASC3, CASP6, CBFB, CBLL1, CBX3, CCNB1, CDC123, CDC40, CDC7, CDK11B, CDK9, CDKN2AIP, CENPE, CEP44, CHEK1, CHERP, CHMP2B, CKAP2, CLPX, CLYBL, CMTR1, CRKL, CTBS, CTNNB1, DAB2IP, DBT, DCAF7, DCTPP1, DDX17, DDX21, DNAJB4, DNMT1, DONSON, DPY30, DR1, DRAP1, EIF4H, ENY2, ERH, ESPL1, ESS2, F11R, FBXL20, FDFT1, FEN1, FGA, FGG, FHIP1B, FMNL2, FYN, GAR1, GCA, GFPT2, GLS2, GMNN, GNG2, GOLGA5, GOT1, GTF2B, H1-8, H3-3A, HELLS, HENMT1, HMGB1, HMGB2, HMMR, HNRNPA1, HNRNPR, HP, HPX, IMPA1, INHBA, INSRR, INTS3, IQCB1, ITPRID2, KIF11, KIF14, KIF15, KIF18A, KIF20A, KIF20B, KIF23, KIF2C, KIF4A, KIFC1, KMT2C, KNSTRN, KPNA2, KPNA7, KRT18, LAMB1, LEPROT, LIN28A, LMNB1, LOC102724594, LONP2, LTV1, MACROH2A2, MAP2K1, MAP2K7, MAPK14, MAPRE1, MASTL, MCM2, MCM6, MCMBP, MDK, MED6, MELK, METTL14, METTL3, MKLN1, MKNK1, MORC3, MOS, MSH2, MSMO1, MTA3, MTREX, MTSS1, NANS, NAPRT, NCOA2, NCOA3, NDC80, NEIL3, NGLY1, NPM1, NPM3, NUF2, NUFIP2, NUP107, NUP133, NUP160, NUP35, NUP42, NUP85, NUSAP1, ORC1, ORMDL1, PACSIN2, PARP1, PBK, PCNA, PLA2G4A, PLK1, PNP, POLR2A, POLR2C, POLR2J, PPIH, PPP2CB, PRCP, PRKAR1A, PRKCH, PRPF3, PRPSAP2, PSMD5, PTTG1, QKI, RADIL, RAE1, RALA, RARS2, RBBP4, RBBP5, RBBP7, RBM17, RBM4B, RCC2, RCN2, RCOR1, RFK, RPS6KA4, SAP30, SASS6, SBDS, SF3A3, SGF29, SH2B1, SIN3A, SKA1, SLC25A13, SMARCA5, SMC1B, SMCHD1, SMN1, SNRNP40, SNRPC, SNRPF, SNX2, SPECC1L, SPTLC1, SSB, STAT3, STK35, STK38, STX10, STX12, STX6, STX7, STXBP5L, SUMO2, SUPT5H, SYTL4, TACC3, TADA3, TARS1, TBC1D15, TBCC, TCERG1, TERF2IP, THOC3, TIPIN, TMEM109, TNPO1, TRMT5, TTC5, TUBAL3, TXNDC9, TYMS, U2AF2, UBAC2, UBE2C, UBE2H, UBE2I, UBE2W, UHRF2, VAMP7, VCAN, VRK1, WBP11, WDHD1, WEE2, WTAP, XAB2, XPC, ZDHHC13, ZFAND2A, ZFAND5, ZWINT

Column: Table_5.xlsx-Down_GO2Protein-Gene_name
Caption: all, the detailed information of GO functional enrichment is shown in Figure 4 and **Supplementary Table S5**  GO enrichment analysis  Click here for additional data file
Genes (195): ABCF1, ACSBG1, ADAD1, ADGRG1, AGFG1, AIMP1, AKAP1, AKAP13, AMIGO2, ANXA1, ANXA2, ANXA4, APBA1, APLP2, ARAP1, ARFGAP1, ARFGAP2, ARFGAP3, ARHGEF7, ARPC1B, ATF7, ATP1A1, ATP1B3, ATP2B1, BAIAP2L1, BET1L, BMP15, C3, CALD1, CCDC124, CD2BP2, CD59, CD5L, CDH15, CERS4, CERS5, CLTB, CNBP, CNN2, CORO1C, CPEB1, CPEB3, CSDE1, CSK, DAAM1, DAZAP1, DDX4, DHX36, DKC1, EDC3, EDF1, EFHD2, EHD4, EIF3H, EIF4E2, EIF4ENIF1, ELAVL2, ELMO2, ELOB, ESRP1, FARSB, FMR1, FSCN1, GDF9, GEMIN6, GGA2, GGT6, GLG1, GNA13, GOLGA3, GRSF1, GTSF1, H1-3, H1-4, HDLBP, HNRNPA2B1, HNRNPD, HNRNPL, HNRNPM, HSPB1, IGFBP7, ITGB1, ITGB3, ITGB4, KIT, LARP7, LCP1, MAEL, MAP1S, MAPKAPK5, MAPT, MARCKS, MARCKSL1, MARF1, MARK1, MARK2, MARK3, MED7, MPZL1, MRPL58, MTMR2, MTMR6, MYLK, MYO1B, MYO1E, MYO5B, NCAM1, NCKIPSD, NDUFA2, NDUFA7, NDUFB5, NDUFV1, NRBP1, NTPCR, NUCLEOLIN, NUDCD3, PAH, PAIP1, PARD3, PEX1, PIH1D1, PLEKHG1, PLS3, PNLDC1, POLM, PPP3R1, PRRC2A, PSPC1, PTBP2, PTK2, RAB11A, RAB8A, RAI14, RALGAPA1, RAP2A, RBMX, RBPMS2, RGN, RNASEK, RPL11, RPS6KA3, RRAGC, RRBP1, S100A13, SDHAF2, SEC23B, SEC24D, SERBP1, SET, SFPQ, SLC16A1, SLC16A3, SMAP1, SNF8, SORT1, SPP2, SRI, STK26, STK31, STXBP3, SUB1, SYT5, SYTL3, TAF7, TCOF1, TCP11, TDRD1, TDRD10, TDRKH, TGM2, TJP1, TP63, TPM4, TRIOBP, TUBB, UBA52, UBAP1, UBAP2, UBAP2L, USP16, VIM, VLDLR, VPS29, WASL, WIPF2, WNK3, XRCC1, YBX2, YBX3, YTHDF1, YTHDF2, ZFHX3, ZGLP1, ZNF182, ZNF19

Column: Table_5.xlsx-all_GO2Protein-Gene_name
Caption: all, the detailed information of GO functional enrichment is shown in Figure 4 and **Supplementary Table S5**  GO enrichment analysis  Click here for additional data file
Genes (409): AAMP, AASDHPPT, ABCF1, ACACA, ACLY, ACSBG1, ACTL6A, ACTR2, ADAD1, ADGRG1, AGFG1, AKAP13, AKIRIN2, ALDH18A1, AMIGO2, ANXA1, ANXA2, ANXA4, APBA1, APOA1, APOC3, AQR, ARAP1, ARF4, ARFGAP1, ARFGAP2, ARFGAP3, ARHGEF7, ARL6IP1, ARPC1B, ART3, ASAP1, ATF7, ATP1A1, ATP1B3, AURKC, BAIAP2, BAIAP2L1, BANF1, BCL2L10, BET1L, BMP15, BRCA2, BRD7, BTBD10, BUB1, BUB1B, BYSL, C3, C4A, C6, C7, C9, CALD1, CAMK1, CASC3, CBFB, CBLL1, CCNB1, CD2BP2, CD59, CD5L, CDC123, CDC40, CDC7, CDH15, CDK11B, CDK9, CDKN2AIP, CENPE, CEP44, CERS4, CERS5, CHEK1, CHERP, CHMP2B, CKAP2, CLPX, CLTB, CLYBL, CMTR1, CNN2, COPG2, CORO1C, CRKL, CSDE1, CSK, CTNNB1, DAAM1, DAB2IP, DCAF7, DCTPP1, DDX17, DDX21, DKC1, DNAJA4, DNMT1, DONSON, DPY30, DR1, EDC3, EDF1, EHD4, EIF4ENIF1, EIF4H, ELMO2, ELOB, ENY2, ERH, ESPL1, ESS2, F11R, FARSB, FBXL20, FDFT1, FEN1, FGA, FGG, FHIP1B, FMNL2, FSCN1, FYN, GAR1, GDF9, GEMIN6, GGT6, GLG1, GMNN, GNA13, GNG2, GOLGA3, GOT1, GRSF1, GTF2B, GTSF1, H1-3, H1-4, H1-8, H3-3A, HELLS, HENMT1, HMGB1, HMGB2, HMMR, HNRNPA1, HNRNPL, HNRNPR, HP, HSPB1, IMPA1, INHBA, INSRR, INTS3, IQCB1, ITGB1, ITGB3, ITGB4, JPT1, KIF11, KIF14, KIF15, KIF18A, KIF20A, KIF20B, KIF23, KIF2C, KIF4A, KIFC1, KIT, KMT2C, KNSTRN, KPNA2, KPNA7, KRT18, LAMB1, LARP7, LCP1, LEPROT, LIN28A, LMNB1, LOC102724594, LONP2, LTV1, MACROH2A2, MAP1S, MAP2K1, MAP2K7, MAPK14, MAPKAPK5, MAPRE1, MAPT, MARCKS, MARCKSL1, MARF1, MARK1, MARK2, MARK3, MASTL, MCM2, MCM6, MCMBP, MDK, MED6, MED7, MELK, METTL3, MKLN1, MKNK1, MORC3, MOS, MPZL1, MSH2, MSMO1, MTA3, MTREX, MTSS1, MYLK, MYO1B, MYO1E, MYO5B, NANS, NAPRT, NCAM1, NCKIPSD, NCOA2, NCOA3, NDC80, NDUFB5, NDUFV1, NEIL3, NPM1, NPM3, NRBP1, NUDCD3, NUF2, NUFIP2, NUP107, NUP133, NUP160, NUP35, NUP42, NUP85, NUSAP1, ORC1, ORMDL1, PACSIN2, PAIP1, PARD3, PARP1, PBK, PCNA, PELP1, PEX1, PIH1D1, PLA2G4A, PLEKHG1, PLK1, PLS3, PNLDC1, PNP, POLM, POLR2A, POLR2C, POLR2J, PPP2CB, PRCP, PRKAR1A, PRKCH, PRPF3, PTBP2, PTK2, PTTG1, QKI, RAB11A, RAB8A, RADIL, RAE1, RAI14, RALA, RALGAPA1, RAP2A, RARS2, RBBP4, RBBP5, RBBP7, RBM17, RBM4B, RBMX, RBPMS2, RCBTB2, RCC2, RCN2, RCOR1, RFK, RGN, RGS16, RNASEK, RPL11, RPS6KA3, RPS6KA4, RRAGC, RRBP1, SAP30, SASS6, SBDS, SDHAF2, SEC23B, SEC24D, SET, SF3A3, SGF29, SH2B1, SIN3A, SKA1, SLC16A1, SLC16A3, SLC25A13, SMAP1, SMARCA5, SMC1B, SMCHD1, SMN1, SNF8, SNRNP40, SNRPC, SNRPF, SNX2, SORT1, SPECC1L, SPP2, SPTLC1, SSB, STAT3, STK26, STK31, STK35, STK38, STX10, STX12, STX6, STX7, STXBP3, STXBP5L, SUB1, SUMO2, SUPT5H, SYT5, SYTL3, SYTL4, TACC3, TADA3, TAF7, TARS1, TBC1D15, TBCC, TCERG1, TCOF1, TCP11, TDRD1, TDRKH, TERF2IP, TGM2, THOC3, TIPIN, TJP1, TMEM109, TNPO1, TP63, TPM4, TRIOBP, TRMT5, TTC5, TUBAL3, TUBB, TYW1, U2AF2, UBA52, UBAP1, UBAP2, UBAP2L, UBE2C, UBE2H, UBE2I, UHRF2, USP16, VAMP7, VCAN, VIM, VPS29, VRK1, WASL, WBP11, WDHD1, WEE2, WNK3, WTAP, XAB2, XPC, XRCC1, YBX2, YBX3, ZDHHC13, ZFAND2A, ZFAND5, ZFHX3, ZGLP1, ZNF182, ZNF19, ZWINT
